Gene lists read by software from the paper's tables and supplementary files (Rummagene). Names were converted to human gene symbols, whatever the organism studied; row order is not kept.

Genes (9): HMGA1 AKT3 DPAGT1 STAT3 FTL SKI PDGFRA EGFR TFAP2A
Column: 12935_2022_Article_2733.nxml--Downstream_targets

Paper: PMC9541002
